Gene lists read by software from the paper's tables and supplementary files (Rummagene). Names were converted to human gene symbols, whatever the organism studied; row order is not kept.

Genes (12): MT-ATP6, MT-ATP8, MT-CO1, MT-CO2, MT-CO3, MT-ND1, MT-ND2, MT-ND3, MT-ND4, MT-ND4L, MT-ND5, MT-ND6
Column: AD-15-6-2665-s.pdf-0-Unnamed_0; AD-15-6-2665-s.pdf-1-Unnamed_0; AD-15-6-2665-s.pdf-2-Unnamed_0; AD-15-6-2665-s.pdf-3-Unnamed_0; AD-15-6-2665-s.pdf-4-Unnamed_0; and 2 more

Paper: PMC11567249
